Paper: PMC11838043
Gene lists read by software from the paper's tables and supplementary files (Rummagene). Names were converted to human gene symbols, whatever the organism studied; row order is not kept.

Column: gkaf087_supplemental_file.pdf-4-Unnamed_0
Genes (5): COL1A1, MDK, COL6A1, COL4A2, COL6A2

Column: gkaf087_supplemental_file.pdf-4-Unnamed_2
Genes (5): COL4A2, GAS6, SPP1, MDK, NAMPT

Column: gkaf087_supplemental_file.pdf-5-THBS1
Genes (5): MDK, NEGR1, LAMC2, LAMB1, LAMC1

Column: gkaf087_supplemental_file.pdf-5-THBS1_1
Genes (5): LAMC1, LAMB1, NEGR1, MDK, MPZL1

Column: gkaf087_supplemental_file.pdf-63-Unnamed_0
Genes (7): NAMPT, MDK, LAMA4, LAMB2, FN1, JAG1, LAMC1

Column: gkaf087_supplemental_file.pdf-63-Unnamed_1
Genes (9): LGALS9, COL4A2, FN1, LAMA4, CXCL12, NAMPT, MDK, LAMC1, LAMB2

Column: gkaf087_supplemental_file.pdf-63-TNC
Genes (13): COL6A2, COL6A1, THBS1, COL6A3, LAMB2, FN1, LAMC1, DSC2, LGALS9, JAG1, HSPG2, LAMA4, MDK

Column: gkaf087_supplemental_file.pdf-64-Unnamed_0
Genes (7): LAMA5, EFNB1, LAMA3, LAMC2, JAG1, LAMB3, EFNB2

Column: gkaf087_supplemental_file.pdf-64-MIF
Genes (5): JAG1, LAMA5, LAMA3, LAMC2, LAMB3

Column: gkaf087_supplemental_file.pdf-64-LAMC2
Genes (10): LAMB3, LAMA3, EFNB2, JAG1, EFNB1, LAMA5, EPGN, FN1, DSG2, LAMC1

Column: gkaf087_supplemental_file.pdf-82-IGFBP3
Genes (10): CD274, CXCL10, CXCL11, CLDN1, GZMB, CXCL1, CD40, COL6A3, COL1A2, COL1A1

Column: gkaf087_supplemental_file.pdf-82-EPHA4
Genes (14): CDH1, CD44, COL6A3, EFNB2, COL4A2, CD82, CD9, COL5A2, COL1A2, CXCL10, COL4A1, CLDN1, CXCL1, COL1A1

Column: gkaf087_supplemental_file.pdf-82-IGF1
Genes (10): IL33, IL7, IL6, IL15, IL18, INHBA, IL1B, IL1A, NGF, MST1
